Paper: PMC9008580
Gene lists read by software from the paper's tables and supplementary files (Rummagene). Names were converted to human gene symbols, whatever the organism studied; row order is not kept.

Column: LSA-2021-01334_TableS2.xlsx-Feuil1-Gene_name
Genes (172): PHB1, MYL6, ATP5F1A, CKAP4, PHB2, AGPS, ATP6V1B2, COPB2, SLC2A1, CAST, PRDX4, LSS, ANXA1, ATP1A1, HSP90AB1, PTPN1, ENO1, ACTN4, CTNND1, F11R, SLC4A7, CTNNB1, PDIA6, VDAC1, ANXA8, JAG1, LAD1, JUP, COPA, SLC3A2, HSP90AA1, SLC25A5, SQSTM1, DBN1, LAMC2, ZNF185, EEF1A1, PTK7, SRPRB, KCTD12, PLXNB2, CYB5R1, HSPA1A, SFN, GNB1, MSN, NT5E, LGALS1, ITGA6, CD109, ITGA5, GOLGA2, TKT, LIMA1, ITGA2, BSG, ERO1A, EPHA2, CALD1, TUBA4A, YWHAZ, HSPD1, MYOF, CAV1, IL33R, VAPB, FAT2, LMAN2, ASPH, ITGB4, CLTC, TXNDC5, GDF15, MIA2, ITGA3, CANX, COPB1, GAPDH, CDH3, EFNB1, HSPA5, ANXA5, THBS1, PPL, IQGAP1, DSG3, MANF, SPINT1, GSN, ESYT1, VAPA, TMPO, HSD17B12, CD44, ANXA2, DDOST, MTDH, TMED9, CAVIN1, HMGB1, USO1, NECTIN2, PAICS, MIA3, TFRC, FAT1, TACSTD2, PCDH7, ACSL3, ITGB1, LGALS3BP, VCP, ACTN1, EIF4A1, SLC25A3, GPC1, YWHAG, ITGB6, BCAP31, ATP2A2, CFL1, ANXA3, KTN1, P4HA1, HMOX2, HSPA8, RTN4, COL17A1, PKP3, DSC3, SERPINH1, FAM120A, SEC22B, P4HB, CDCP1, ALCAM, CTNNA1, PTGFRN, PRNP, SLC1A5, RACK1, ANXA7, LMNB1, PDIA4, RAB14, PLXNA1, RAB7A, HLA-A, GNAI2, PDIA3, BCAM, PI4K2A, AGR2, YBX1, ALDH3A2, EEF1G, STT3B, RPN2, CDH1, ITGAV, RPN1, DSG2, DSP, PTPRF, EGFR, RAB2A, LDLR, NRP1, S100A6, CYB5R3, LAMB3, LRRC59
